Gene lists read by software from the paper's tables and supplementary files (Rummagene). Names were converted to human gene symbols, whatever the organism studied; row order is not kept.

Genes (10): F12 F11 F5 ATP5PF F8 F7 F10 F3 F2 F9
Column: gels-10-00268.nxml-Table_1-Formula

Paper: PMC11049292
